Paper: PMC11299063
Gene lists read by software from the paper's tables and supplementary files (Rummagene). Names were converted to human gene symbols, whatever the organism studied; row order is not kept.

Column: Table_3.xlsx-Supplementary_Table_S3-Unnamed_1
Genes (61): RMI1, HDHD2, CWC27, PIGG, MRPS30, ZFAND5, UTP15, MTREX, ANKRA2, FOCAD, MRPL50, ATP5ME, HAUS1, PLAA, PPWD1, NSA2, WDR41, MALT1, SIM1, APTX, SIM2, TBCA, NDUFS4, ACAA2, TRMT10B, SAG, RIOK2, TPGS2, RNF20, RPS6, SLC38A9, POLR1E, NAA35, ATP5F1A, PIK3C3, AK6, ZP1, KCNJ13, TRAPPC13, INIP, CETN3, VIP, TTR, ELP1, SLC13A4, SPTLC1, MOCS2, RPS23, ANKRD55, WDR70, CCNH, PELO, TXNL1, WDR36, CPLANE1, PLIN2, KGD4, DCTN3, IPO11, MRPS27, NPVF

Column: Table_10.xlsx-E5_5-E6-Unnamed_1
Genes (1916): XPA, RGS20, MXI1, DAZL, HTR1E, RASSF7, SGPL1, PLIN2, APCDD1L, MYOT, DYNLT1, NYAP2, MAEL, PARD3B, TMEM171, KATNAL2, NHSL1, CTPS2, USP40, ZFPM1, CDH2, CELF2, SGCD, PPEF1, EMC6, ZPLD1, FBLN5, MC4R, PUM3, AGPAT4, ZBTB7C, LTA4H, RBFOX3, FURIN, INIP, USP36, HINT2, TK1, PCDH15, POLR3A, ZNF385C, ACSS1, PRDX6, ITGA11, PRSS35, CDKL1, EPB42, UNC13B, IL1RAP, DPYSL3, STOX2, MAP3K21, PELI2, STXBP3, TBC1D2, HAUS6, SOX21, FHOD3, ANK1, STXBP4, PDGFRL, TRPM3, AIFM2, STMN4, MYL2, ZIC2, NEK3, RIMOC1, ANK2, LEMD3, BHLHE40, TEX10, ADAMTS19, SOD3, HOMER1, IFT74, AUH, BTC, DLGAP1, CLCA1, AMH, OSTF1, KLHL38, PTPN13, ARK2C, PTPRO, SNAP29, CNTRL, IL18R1, TMEM214, SMC5, SCARB2, UROS, PRDM12, PSAP, CBR4, APAF1, NPR2, PGK2, TNIP1, NAV2, PRUNE2, TENT2, PLEK2, MUC6, APTX, HADHA, ARSB, CIRSR, CNTD1, ADAMTS14, BLOC1S6, MTHFD1L, PLP1, FBN2, FGD5, SREBF1, EMC7, FBXL2, OPRK1, PPM1E, LMO7, NUMB, DYRK3, MAGT1, CHST8, ERLIN1, SIGMAR1, UMAD1, DAP, TMEM120A, VSTM5, BMPR2, GRIN3A, TMEM175, KIF2A, LRTM1, TESK1, GSTA2, KIF5C, GPX8, KLF3, GABRB2, MTX3, TP53I3, DOCK1, CCDC3, SLC6A2, TNFSF10, STOML2, KCNJ4, SPAG16, TMEM123, DCAKD, OGFR, EGLN3, MEGF11, SLC35B2, SLC18A3, MMRN1, TRIM35, ZDHHC21, PECAM1, SRFBP1, RNF157, FAM171A1, HEY1, PPIP5K2, DYNC2I1, STEAP4, RNF20, GDPD5, DDX60, MYH9, SAT1, PMS2, MAPK8, FOXG1, SH3GL3, SCN11A, XRCC5, SACK1H, ANKRD22, GHSR, BFSP2, GRK4, BLVRA, GPR12, BTBD8, NPM3, HOXA10, RPS6, CORO2A, WNT4, INPP5A, TSPAN13, SNX2, RBM43, TMEM106C, LYSMD3, FYTTD1, CACNG3, ITPKA, TOM1L1, NUP210, GABRA4, ZP3, SLC68A1, FGF7, CTBP1, MAPDA, PRRC1, XKR9, KCNJ3, SERPINB5, MYLK3, PLA2G4F, OSR1, APELA, SRGAP1, CADM1, RAB27A, CRIPT, PDSS1, FAM180B, ZAR1, CTSV, CPA6, TMEM185A, TBL1X, HDHD2, SLCO1A2, MAPK9, CYP17A1, SLC6A15, VCP, MYOM2, SPTBN1, FABP7, FBXL22, HIP1, GM2A, CFAP45, FADS2, ZFAND5, HORMAD1, SPO11, CDC20, SLC28A3, WDR36, CREBL2, ADAMTS18, CNOT11, IL6ST, SEPTIN10, USP54, SLC25A5, ZNF706, ACTN1, LDB2, MNAT1, SLC6A1, INHBB, XRCC4, ATG12, NSRP1, ATRNL1, RARRES1, MSH3, PABPN1L, APOBEC4, HMGCS1, PXDC1, GADD45A, CRACR2B, LONRF3, FSHR, CREB3, PDLIM1, CARTPT, MOCS2, ARSK, LIMD2, DHFR, HS3ST1, SOX9, MALL, SLF1, FGF4, TNFRSF19, GALC, SHTN1, METTL23, DNAJA1, PHAX, LINGO2, ZNF385B, TUBB1, NRXN1, CCPG1, OBSL1, FTL, NSDHL, APOOL, SYNJ2BP, ANKRD28, ACAA2, LPL, CERT1, DHRS11, FBP1, TMEM45B, KIF13B, EPHA5, TMEM45A, SGTB, GTF3C3, TBC1D5, PTAR1, SRGAP3, PDE7B, KIAA0319, SPATA18, GPC1, SUGT1, ELK3, PLCG1, PPIB, INHA, SLCO4C1, DEPDC1B, ZNF367, AQP4, STARD4, HSD17B4, TGIF1, PTPRZ1, SH3BP5, PTPN3, FAM184B, ACOT13, LRRC8D, GALNT15, NHLRC3, NID1, CH25H, ATP13A4, SIM2, VEGFD, CFAP69, CANX, USP44, PAK1, MRPL22, CSNK2A2, AOPEP, SLC44A1, DLG1, TOR1A, SC5D, SCAMP1, TMEM61, NR2F1, DAPP1, FGF16, ADA, GLRB, HPSE, TSPAN2, POLR3B, ABHD17B, DTWD2, WDR70, ST6GALNAC2, FBXO4, SOAT1, LXN, CLCN1, SLC23A2, AP3B2, SOCS5, PMM2, ANO1, FILIP1, LIN28A, ADAMTS2, TMEM121, PIK3R1, HELLS, CA10, CCNG2, SLC16A7, HEXB, TMCC3, MYBPC3, ADPGK, CFAP161, NUAK1, HECW1, DRC7, DCP2, ERP29, SLAIN2, SRSF4, DTNA, TDRD12, LMAN1L, ELMOD1, DEPTOR, CYGB, EAF2, GNAQ, WDR7, TBL1XR1, NPNT, AURKAIP1, PPM1L, NELL2, WNT9A, RAB7A, ARHGEF39, HSD3B1, TMEM50B, PPP3CA, NTN1, UNC5B, SLC25A30, PRKAA1, CTSZ, HMCN1, PDE11A, MAN2C1, RALB, CCDC40, GBA2, SF3B5, CLTCL1, NOS2, FGFR3, CITED2, PIGS, CDADC1, DNAH8, RAB26, UBASH3B, TSPOAP1, WNT5A, KCNMB4, SHCBP1, RUNDC3B, TSGA10, PHF24, CEP120, CSRP3, SF3A2, FDXR, SLC1A1, LRRN3, VGLL4, DHCR7, ADGRL4, LSS, VWA2, CCSER1, THNSL1, OXCT1, ERBIN, ZIC5, HSF2, MSLN, CEP162, MAT2B, KIAA1328, RAP1GDS1, SPARC, REC114, ADGRG1, CDHR1, MLC1, FIBIN, ALDOC, KCTD9, MOV10L1, CALHM5, HAUS1, MAPK4, AKR1B1, SPIRE1, SYNDIG1, SINHCAF, NAP1L1, TMEM186, ADAMTS12, MED18, RAB36, SYT6, YIPF3, ENG, MAP6, DYTN, ENPEP, AHI1, WDR17, TPGS2, ANGPT2, PDE6C, RBPJL, NUP155, AGXT2, SENP6, NSA2, P2RX2, PTCHD1, FRMD3, PAM, CPNE4, ELAVL4, CD80, TOR3A, NECTIN1, TTC33, SLC8A3, ABHD17A, ACOT9, THBS1, PLEKHM2, SLC6A6, SYNGR3, PDIA6, BTNL2, CNN3, PDZRN3, APCDD1, STK38L, TANGO2, LOXHD1, RAI2, SSTR2, BBS9, FBXO33, ZPBP, ENC1, CNTN3, ADCY7, SLC35A5, GTSF1, NANS, ZUP1, CFAP92, CPLANE1, RERG, CACNB2, ACAD9, NDUFS4, SPON2, PELO, RGP1, GJB2, MAP2K1, FRZB, RYR3, NELFA, AP3B1, MGAT4D, PIK3C2A, ABCA1, ZNF608, RNF19A, NOG, SCGN, MAMDC2, TM9SF2, CCKAR, BTBD17, DNM1L, FANCF, OSCP1, IL1RAPL1, COQ9, MFAP3L, COMMD10, ARRDC3, CYP7B1, ZNF462, MUSTN1, RLN3, TMC3, PIK3CB, CEP89, LRRTM3, PLCL2, NKD1, RNF38, M6PR, STAG3, NMI, CLTB, FGGY, BBS12, NEFL, ISM1, TCF7L2, NAA35, BPGM, FDFT1, PAX2, IFIT5, SORD, CHPT1, PGM5, IL5RA, S1PR3, INPP5B, IDNK, GFRA1, YWHAG, CZIB, PPM1H, PKLR, STYK1, RNF2, PPFIBP1, UBE2G2, ADGRL2, BMPER, ATP5ME, CPNE3, FAM237B, CKB, PJVK, BRDT, APH1A, CAMK1G, HACL1, RACGAP1, TRMT2B, DCAF12L2, CYBRD1, TDRD1, DGUOK, PHF14, DHCR24, TMEM255A, SEMA6A, WDFY1, MASP2, NME5, CITED4, ERN1, ITCH, TRMT9B, IGF2, TPH2, ST14, UBE2G1, MYF6, LYRM7, TENT5B, ERGIC3, CCNO, NR2F2, STEAP3, LVRN, PARP8, COLEC12, ROR1, OSBPL1A, CHTF18, TMSB15B, KIAA0825, EFNA5, NLGN2, MYH15, TOPORS, JAM2, TRMT11, SH2D6, PGRMC1, DNAH12, IFT88, PIK3AP1, TCERG1L, NIM1K, GPX3, WNT6, NFIA, ATP6V0D1, SLC35E2B, CENPL, TPD52, PDGFRB, CYP26C1, GSG1L2, DPP4, TAB1, ERCC4, ST8SIA6, NTNG2, ERC2, CCDC92, CFAP44, DUSP14, DOCK2, IGF2BP2, EIF2AK1, STRIP2, PLD5, PDGFC, TMEM108, FBXO32, SELENOM, MSI1, LMNB1, RAD1, PIK3R5, ARHGEF18, LIN28B, IQCJ, FBXO47, AMACR, JPH1, VSTM2L, SLC15A2, C8orf34, TRPC7, SUDS3, SRC, NXNL2, MPDZ, KCTD14, STRA6, PRDM11, SLC45A3, AGFG1, HIVEP3, LOXL2, BIK, DOK6, NUDT7, SAMSN1, PLEKHA3, WFS1, DNAAF6, IYD, SACK1D, ITM2C, RGCC, BMP3, ZBTB5, PLPP1, NPTX2, AP3S1, CDC42SE1, ADAMTS1, ZCCHC9, DMD, CMTM7, GRHPR, ENKUR, FANCC, PLCXD3, NUBPL, MEGF10, PARP12, EHD3, ST8SIA5, VIT, STK17B, ATP1B3, SGK2, MLNR, MEIG1, ST6GALNAC5, GNG10, GGNBP2, TBC1D14, PLCH1, IFT140, GSTA3, GPM6B, CCNJL, DVL3, PTGR1, TRAF6, TMEM38B, DDX11, HLCS, HSP90B1, BBS5, KCNK1, OSBPL6, TRIM71, IL5, SULF1, NLRP3, EMB, AACS, CEP192, DOCK5, MYO9A, MYO9B, DSG1, MDH2, MTMR12, RAD23B, SLC35F2, PRXL2C, GNG12, MANF, TSTD2, ABCA12, AHRR, GMIP, TRAF3, SOCS1, HYDIN, ARHGEF38, ALDH1L2, ERCC8, IFIH1, RTKN2, ESYT2, TDRD9, TDRD7, NFXL1, ALDOB, PGA5, CHRNA7, CHKA, SUFU, GPR63, SGMS2, RAD17, FSD1L, RPL17, KCTD15, SLC25A37, PRELP, SGIP1, PHLDB1, HPGDS, TNFSF15, CEP15, B3GNT9, CEL, DNAH5, PDHA2, STK32B, USP43, IL17D, GPR160, TAMM41, SH2B3, TTC39A, ATF3, ADORA1, DRC10, RBM38, LNPEP, AIFM3, IL17REL, PSD2, IQSEC1, SPATA7, RPP25L, SPON1, FREM1, BICC1, ADK, PIAS2, SHMT1, SELENOO, SNTA1, NOVA1, C19orf44, STT3B, PCMTD2, IL13RA2, CIAO3, PTGES2, SLC20A1, KCNG1, TBX20, MYO1E, JHY, BNIP3, ADAMTS8, TNFRSF6B, MGME1, SPOCK1, PTPRC, CHST15, TRIP11, THAP1, SLC1A7, AZIN1, PGM2L1, FBXO15, RIPOR3, UMOD, DIMT1, TRIM23, CARMIL1, C1QTNF6, KIF18B, POLK, CCK, GALT, RHOH, POR, C1QTNF4, PISD, SLITRK6, TBXA2R, TNFAIP8, POLG, PIP5K1B, TP53I11, CRACDL, ST6GAL1, RMDN1, C1orf232, GPR88, CACNA1C, WDR35, SYNGR1, WBP2, NBEA, VIP, RMI1, KIT, NR5A1, WDR31, DENND2B, GPR39, UBE2C, CHSY3, LTC4S, DOCK4, DMXL1, CFAP96, CDK7, PLBD1, CASD1, KATNA1, CGNL1, CBX4, CDK14, EPB41L3, SERINC5, RSPO2, PRKG2, POFUT3, FAT2, IDUA, CLXN, GRAMD2B, GAB1, MTAP, B4GALT6, HAGH, PCGF3, FAM171B, CHPF2, ELOVL7, MED22, MBP, PNPLA4, RGS6, STAR, PLOD2, CLIP1, KIAA1143, SP8, SLC12A1, SLC12A4, LLGL1, EYA1, AXL, CD83, CPLX1, CCDC18, GRM7, ALX4, SPINK4, DNAJB4, TP63, TMC7, RDH10, BCAS1, CHST11, SVOP, RYR2, PCGF6, NFYA, KIAA1671, VLDLR, TAF2, FOXN2, LGALS8, BMP7, EFCAB11, SALL4, NAV1, CCDC80, PCSK1, BET1, HRH2, GMFB, GSTO2, INSR, NR5A2, PKDCC, ZCCHC10, HSPH1, ATE1, MARCKS, ESCO2, ZC2HC1C, CALR, CREM, ZNF488, TOR2A, SIX3, C1orf198, PLEKHJ1, LMBRD2, KCTD8, HES4, RFFL, MRPS27, NRXN3, LARGE2, GIN1, SNCAIP, GUCY1A1, CYP11A1, CSRNP3, POLR1C, SKIC3, RPN2, CERK, CLBA1, SFTPA1, MKLN1, NAGA, KREMEN1, CRH, MAST4, BEGAIN, IGSF9B, RRM2, NOL6, PLSCR1, PIGW, EXT1, CAMK4, BAG5, CNTNAP2, KLF12, MACROH2A1, FNDC3A, PRLR, LURAP1L, KLHL36, ZNF143, HMOX2, HYOU1, NCBP1, CLTA, GFM2, EDRF1, TCFL5, TAF4B, TMOD3, DMRT1, CDC42EP1, IGF1R, IPO11, SLC46A2, AFF2, FMN1, CACNA1G, NLGN1, LINGO3, H2AX, SLC38A11, NOTUM, JUP, PAK5, WNT10A, FKTN, NFIB, DNAJC13, SLC12A2, DND1, TNNT3, ASIC2, TES, LPCAT3, TMEM41B, SLIT2, DUSP10, LDAH, CLIC4, CCDC181, IRF1, CBFB, TMEM63A, ITPK1, F2RL2, HSF2BP, CFAP99, ITGA4, FAM110B, GHR, AK6, FST, PGGT1B, RASSF6, TRAIP, POPDC2, DOT1L, RBM46, TSPO2, AGPAT3, CDK8, MRPL17, TRIM55, LCAT, ADSS1, ZBTB35, CPNE1, SNX4, DMRT2, STK31, CA12, DCBLD1, CYB5R2, EXOC2, DSP, NME8, ANKRA2, HUNK, PPP4R4, ATP6AP1, MRPS30, WBP4, CLDN1, STRA8, MIF, RIOK2, TENM4, AP1S3, PKP1, NIBAN1, SKAP2, VASN, RBPMS2, SYNDIG1L, GAS1, PDLIM3, MTREX, SEMA3C, GDE1, IRF7, GABRA2, KCNK17, PACSIN1, BHLHE23, REEP5, CAMLG, DRC1, ME1, ZNRF2, ADD1, PGD, BRIX1, CRYAB, RCN2, SMARCA1, PIWIL1, TIPE3, TRPM7, SHOC1, SLC38A9, CFC1, UCK2, BORCS6, GXYLT2, TMEM129, COL28A1, ATXN3L, BCL11B, SNTG2, ZEB1, TCP11X2, TTC3, TEKT2, FAM219A, CEP78, IRX3, TBX5, SMAD1, AHCYL1, CXCL12, CNTLN, AKR1B10, UNC79, EGFR, SPTY2D1, SLC2A14, SLC38A4, PDZD2, PXK, RAB3B, ASZ1, MLH1, NAIF1, GPRIN3, TIMP3, PCNT, THSD7B, RRP15, ALDH7A1, RCL1, YPEL5, PCMTD1, GSDME, CAPRIN2, IFT22, TENM2, PTP4A1, AURKA, C11orf87, CCNA1, DNAAF1, FIG4, DNAH10, GLT8D2, NOD1, AP2M1, ACER2, RUSC2, LHX8, KCNC2, SEC11C, OGDHL, MINAR2, PCM1, NAPEPLD, CHAT, EGFLAM, RUFY3, SLC49A4, NALCN, YTHDC2, TMOD2, S100A11, ABTB3, BCL2L10, RANGAP1, HMGCR, CTXN3, TACC3, PITX1, BTBD3, MAP1B, UBXN2A, NPHS2, PIGF, MDFIC, ASTN2, LATS2, SPATS2L, GLDN, EIF4E3, CLGN, FLT3, RSPH3, OMA1, CDH13, ENOX1, ATP1A1, SPTLC1, SRD5A2, SURF4, PDE9A, PRCP, PHACTR1, B3GNT5, MAP1LC3C, LRRCC1, CHRM4, ITGB5, ABCF2, H1-10, MCAM, TPI1, NKAIN3, YARS2, RFT1, PLK1, OAF, SNX22, OTX2, STX3, GRIN2C, TCF24, TEK, SMU1, GRIA3, LZTFL1, FREM2, CHN1, DOCK3, PLK2, NDUFAF2, TNFAIP6, PLPPR1, CNTN1, SHISA9, TRABD2B, HAGHL, STARD5, RRAS, DNAJA4, RIBC2, GRTP1, USP6NL, FOCAD, FAP, FAM163A, MSC, LHX4, SNTG1, CLSTN1, DLC1, DSCC1, AK5, ATG10, GALNT11, ARHGAP15, HSPB8, ST8SIA4, NDST1, ONECUT1, SRP19, LAMA1, GBE1, CKAP2L, SYT1, STXBP1, SGK3, NGEF, ROBO2, RNF170, PIK3C3, PPP1R21, KDR, ANXA1, PTGS2, GRM3, ATP10B, KANK1, SOX1, RAG1, ABHD6, GABRE, CLN5, ATP6V1G3, SFR1, KLF15, LEO1, TECRL, TUT7, MAGI2, RPN1, ARHGAP6, PPM1D, ATP8A1, CTH, TRPC3, BEST3, EPAS1, PDF, DUSP29, JAK2, NR6A1, TSKU, EXTL3, PDE6B, HAPLN1, PDIA3, NCKAP5, PTN, FMNL1, NDUFAF4, ADAMTS20, MOCOS, LHCGR, TMEM117, RAPGEF5, PIGA, MAFK, NR1D2, DNAH1, FNTA, DYM, STX18, PARVB, ABCG4, PLS3, DUSP16, NMUR2, DRC5, CRELD2, GLMN, PFN2, NREP, CAB39L, MYO5C, HABP2, TMOD1, PROKR1, BCAT1, EML5, UBAP1, ANKRD1, KPNA2, IL7R, TXN, NNT, RIC1, XKR7, DPH6, TMED3, CACNB4, AAMDC, RFTN2, USP22, SPIDR, CKS2, TMEM267, DCAF17, JUN, GAD1, PREX1, FAM3B, CD38, S100Z, XBP1, GNE, PACRGL, TPST1, SLC41A3, GALNTL6, DDHD1, PLAC8, SLC38A2, CLUH, FABP5, DTX3L, MAPK8IP1, ITGAV, TMEM161B, FER, GAPDH, DACT1, FOSL2, TESC, MGMT, KCNJ5, RFTN1, MCTP2, SMC2, KCNJ1, SELENOI, AP3M2, NFATC1, ORAI3, TERB1, TOMM5, DYNC1I1, CETN1, PTPN21, STON1, IL22RA1, TMEM8B, GNG4, PMS1, MRPL50, LRTM2, CALR3, TEC, NPC2, RAPGEF4, NADK2, UBQLN1, TMEM59, GNS, TSPAN18, CACUL1, CA13, MYB, THEMIS, NUDT12, MGAT4A, GOLGA4, TTC39B, LIPG, NPPA, AIG1, AGTPBP1, CETN3, MAP4K5, PARD6B, CAPN5, PTHLH, FERMT1, SNX29, NTM, HHATL, RCAN3, RGS13, SFXN3, MYOD1, FMNL2, AP3M1, GLB1, ZDHHC18, NPTN, HVCN1, DNAAF11, NUDT2, TPM2, FGL1, ARHGDIB, SHQ1, TDRD15, RNF128, PLCXD2, TFPI2, PPIC, RSPH6A, B4GALT1, NAV3, PACSIN3, LRRC73, PRKX, FBXO11, IL11RA, SHANK2, GADL1, BEND5, CAAP1, GPBP1L1, ABCC4, SLC34A2, TRIM14, CCND1, B3GALNT1, BMPR1B, SYCE3, GABRG1, BICD2, LRP1B, RGS5, SDC1, IGFBP5, NLGN4Y, JMY, IFT81, UST, SWAP70, ANKEF1, LCA5L, SYT14, MELK, DOC2B, ACAT2, XYLT1, AR, NPY1R, RASGEF1C, ECPAS, RB1, FABP3, ATP2A2, DMRT3, SLC35B1, DKK3, TMEM106B, ZNF536, SLC27A6, SOX2, FKBP6, OAZ1, BAK1, LPAR4, INPP5K, PARP9, AVPR1A, NR0B2, GADD45B, NEK1, ABAT, CYP2D6, EPHA3, KLF5, PLAA, KY, AMDHD1, CAV3, FLRT3, IMMT, USP13, MUSK, CYP2U1, QNG1, PTPRD, STXBP5, TMC1, CHST2, HSDL2, CRHBP, NXPH1, APLP2, AGO1, SBSPON, RASSF3, PGBD5, RRAD, HTR1F, GADD45G, AMD1, C9orf72, SVOPL, DLST, PIGO, SRD5A1, ARC, GPR158, FGF3, BMP2, FANCG, GYG2, SYT2, NEFM, DGKQ, POLR1E, DESI1, SLC35G2, SLC30A5, DNAI3, GTF2A1L, SNX9, UGT8, PRSS12, SNX24, ENTPD1, TARS1, ENTPD8, LRRTM4, SLC37A1, DUSP4, GALNT16, CS, PRELID3A, SPP2, EML1, PTDSS2, ITPRID2, COMTD1, NMRK1, ITIH2, AK3, CDC42SE2, PTCD2, MEIOC, SIPA1L1, FNDC5, ARHGAP19, KCNN1, NIBAN2, YPEL1, HHIPL2, ST6GALNAC1, VAT1L, PTPRN2, PREPL, SH2D4A, NPY5R, CORIN, MEF2C, RIPK4, GPR37, KIF3A, RNF121, MC1R, RNASET2, MALT1, SLC38A10, GPI, PLAU, SLC2A12, ZCCHC7, MTHFD2L, ETV1, ENDOD1, HAL, CPEB1, NTN3, MAPKAPK3, SYNM, GAB3, CDKL2, ANGPTL1, NPY4R, KIF24, THBS2, ELF1, PPWD1, UNC119, CAMKK1, MET, TRAPPC13, VAV3, CNGA1, ACO1, SLIT3, PNLDC1, CARNMT1, HMGCLL1, RETREG1, BRINP2, CXCL14, COPS7A, SLC7A9, OMG, SLC26A4, FNBP1L, CFAP221, NGFR, KIDINS220, MEI4, TRPM6, MAL2, ZNF438, GIT2, SLC18B1, KCNH5, SLC25A4, TIAM2, CENPH, CCDC171, FGFRL1, JAKMIP3, PTGER4, SMC6, SLC9A3, CADM2, GALNT2, CDC14B, GREB1, JCAD, PRTG, CCN1, TLN1, SMC1B, CSMD1, KIFAP3, SPTAN1, SBNO1, KIAA0513, NRSN1, PRPH2, TERT, ICOSLG, DCDC2, ELP1, ACSF2, NR0B1, SH3BP2, CCNA2, FSTL4, CAVIN1, DHRS7, SH3RF3, ARB2A, MOB1B, ARMC3, BEAN1, DDOST, AFAP1L1, NLK, TYR, SUSD1, NPSR1, WBP1L, FAM110C, GLDC, DACH1, CREB5, BTF3, EXD2, TAF1C, GNB5, TNFRSF1A, C9orf85, APC, NSG1, SLC25A46, PRPH, MOB4, CENPO, PCSK9, CDK18, ARL15, NR3C2, SCD, GDPD4, CCR7, PLTP, KCNG2, SUV39H2, TOX3, IGFBP2, TOLLIP, LARP7, UTP15, TMED7, LIX1, CAPN6, PAPOLB, MOSPD2, ITPRIP, RAI14, PHF2, ST3GAL3, ODC1, RIOK3, PEX7, ARHGEF3, GALNT10, CCDC88C, RPUSD1, SUSD6, MCF2L, VWC2, GKN2, ERCC6L, HTR2C, FITM2, IGSF11, DCAF10, MMP15, SNX5, ARHGAP8, KCNG3, CENPP, ELAPOR2, CCNH, TMTC2, IFRD1, PLEKHN1, DTL, TP53INP1, SCIN, KCNK5, CDK1, IFT57, MTFR2, LGI2, SAMHD1, MAFB, EDARADD, CROT, SHROOM3, KGD4, DHRS3, IQGAP2, SPATA4, HPF1, SSBP2, USP18, NDST3, FXN, H2AZ1, RAB30, CCN5, RHAG, LPAR1, IGFBP3, ALKBH3, ACKR4, POT1, OXSR1, RNMT, BACE2, SCN2A, PGR, SPRTN, LRP2BP, POPDC1, SLC4A1, RASL11B, RPGR, FXYD6, ACKR3, PPP2CB, ZNF804B, IFT80, CHD7, NCKIPSD, RAB11FIP1
